Paper: PMC11385583
Source: Rummagene, which extracts columns of genes from supplementary tables. Genes are given as human symbols even where the study used another organism, and not in the table's order.

Column: 42003_2024_6804_MOESM3_ESM.xlsx-Supplementary_data_2-Nearest_Genes
Genes (5): C1orf54, CNIH3, KIAA1217, MON2, TAFA2

Column: 42003_2024_6804_MOESM3_ESM.xlsx-Supplmentary_data_3-nearestGene
Genes (7): CEP290, FMN2, KITLG, MON2, TAFA2, TMTC3, ZC3H11D

Column: 42003_2024_6804_MOESM3_ESM.xlsx-Supplementary_data_5-nearestGene
Genes (37): ADAMTS5, ANP32E, ARIH1, C1orf54, CARD11, CELF6, CIART, CNIH3, COL5A1, ECM1, ESRRG, FBXO22, GNA12, GRAMD2A, HMGN3, IRAK1BP1, KCNMA1, LHX2, MON2, MRPS21, MYH9, MYO9A, NR2E3, NRG4, PAQR8, PARP6, PHIP, PKM, PRPF3, RGS7, RPRD2, RYR2, TAFA2, TARS2, TRAM2, UBE2Q2, ZNF107

Column: 42003_2024_6804_MOESM3_ESM.xlsx-Supplementary_data_5-gene; 42003_2024_6804_MOESM3_ESM.xlsx-Supplementary_data_5-symbol
Genes (23): ARNT, ATIC, BBS4, C9orf152, CNIH3, CNIH4, CTSK, CTSS, DNAH14, ECM1, EFHC1, ETFA, FBXO22, GNA12, HEXA, IRAK1BP1, ISL2, MAN2C1, MCL1, MYH9, TARS2, USP15, ZNF107

Column: 42003_2024_6804_MOESM3_ESM.xlsx-Supplementary_data_6-Nearest
Genes (12): CRTAC1, FMN2, HEATR1, MON2, NEFM, PRKCH, RGS6, SLC39A11, SUMF1, TAFA2, TLE4, UMOD

Column: 42003_2024_6804_MOESM3_ESM.xlsx-Supplementary_data_8-nearestGene
Genes (17): ACTN2, CRTAC1, FANCF, FMN2, HEATR1, LGALS8, MON2, NEFL, NEFM, PDILT, PRKCH, RGS6, SLC39A11, SUMF1, TAFA2, TLE4, UMOD
